Source: Rummagene, which extracts columns of genes from supplementary tables. Genes are given as human symbols even where the study used another organism, and not in the table's order.

Genes (5): SLC29A4, SLC17A9, SLC18A2, SLC17A7, SLC17A8
Column: EMS142927.nxml--Protein_name; EMS142927.pdf-3-Protein
Caption: (Fig. 3k), discovered in the coding region of VGLUT1, both located in exon 12 (**Table 5**)  Mutations in human SLC17, SLC18, OCT and PMAT transportersSialinVGLUT1VGLUT3?VNUTVMAT2VAChTOCT3PMAT

Genes (8): SLC17A7, SLC18A3, SLC18A2, SLC17A8, SLC17A5, SLC17A9, SLC22A3, SLC29A4
Column: EMS142927.pdf-3-Gene

Paper: PMC7612411
